Paper: PMC3335832
Source: Rummagene, which extracts columns of genes from supplementary tables. Genes are given as human symbols even where the study used another organism, and not in the table's order.

Column: pone.0034951.s001.xlsx-siglists-unique-SSc-PAH_UR
Caption: p<7×10−4 up-regulated in common including CXCL10, FCGR1A, HCK, MX2, NCF1C, PARP4, and TLR4 (see **Table S1**)  PAH significance tests, gender specific EDS stats, siglists-unique, UR functional enrichment, DR functional enrichment. (XLSX)  Click here for additional data file
Genes (311): ELOVL7, PTPRO, IFIT1, KYNU, H2BC21, SMOX, MAFF, MSRB1, SAMD9L, PDK4, H3C14, FAXDC2, CBR4, COA3, LPAR5, METTL13, CHST15, NEXN, DAPP1, ILK, LARP4, C3AR1, RYBP, CLDN5, PDE5A, SNCA, RNF34, DSE, TMOD1, MX1, TST, GIMAP7, NCF1, VPS37C, GAPT, VCL, FCGR1A, NLRC4, UTP14C, IFI44L, SUOX, TNFSF10, NDUFAF3, CRIPT, OAS2, GIMAP5, CYP1B1, ST8SIA4, H2AC18, IDH1, PGRMC1, DCAF7, P2RY13, TLR1, PDZK1IP1, MTHFD2, HBG1, TMEM158, ACSL1, H2BC9, PARP9, E2F2, IFI44, MUC6, ADIPOR1, ITGB3, GEMIN6, DYNLL1, RNF14, PDLIM1, H2AC6, FRAT2, DAB2, SPOCD1, DDX60, BCL2L1, FADD, BET1, TIPE2, OSBP2, SCO1, ABLIM3, SLC25A37, PF4V1, H3C10, ALAS2, GIMAP6, RAB11FIP1, DCAF12, TPM1, EPSTI1, GBP4, ELANE, IRF2, PARP14, IFITM2, MT2A, EXOSC3, SPRYD3, HEMGN, RMI1, AHSP, TMEM60, ARHGAP18, CX3CR1, TRIM21, OTOF, TLR8, MS4A7, IRF9, MPP1, GIMAP4, COPB2, MMP25, PHF23, SMCO4, GBP1, MKKS, USP38, LIMS1, AASDHPPT, MOB3C, TICAM2, TMEM140, MTSS1, APAF1, DCPH1, PFKFB4, FKBP5, CTTN, HCK, GUCY1A1, GCNT1, PCMT1, ATP6V1D, YIPF4, VPS37A, CDC42EP2, FHL2, HSPA1A, RNF149, BAZ2B, PTGS1, IFITM3, MS4A4A, ATP6V1B2, ASH2L, CLCN3, H2AC7, MARCHF1, DYSF, NFE2, BEX3, HAVCR2, RSAD2, PROS1, CAVIN2, SFT2D1, CCR2, LGALSL, TPRA1, NADK, MINPP1, FRMD3, MX2, SAMD9, LPAR6, H2BC5, GIMAP1, CLEC1B, GCA, STRADB, RALA, GIMAP8, MAT2A, TRIM58, HBA2, CXCR2, G3BP1, MIS18BP1, CA1, PPBP, TSPAN9, TLR7, MOSPD2, TNFRSF1A, GPER1, ITGB5, AQP10, AQP9, PLSCR1, RUFY1, SON, SLC16A3, NOAZFP, RNF144B, SCIMP, OAS1, CA2, MGAT2, CXCL10, C19orf33, GMPR, ZFAND6, IFIT3, SH2D3C, CXCL5, IRF7, TREML1, ARFIP1, YWHAG, IFI6, CPSF2, RGS18, YWHAH, MED20, MYL9, CHST7, TLR6, PDCD10, HBD, CEACAM1, DTX3L, FFAR2, IFIH1, SLC40A1, NLRP12, DHRS9, NRGN, HBG2, SH3BGRL2, SEPTIN5, CCR3, LYL1, H2BC12, GP9, TNFSF4, PARP4, ACRBP, IFI16, CTSL, CMTM5, NAGK, HSPA6, ARV1, TMT1A, TNFAIP6, GPBAR1, OSBPL11, GAPVD1, ABCC3, FPR2, F13A1, HELZ2, KCNJ2, DMTN, FCGR3A, FCGR3B, MARCHF2, LYSMD2, MNDA, MRPS18C, IFIT2, IFI27, CTDSPL, FAM43A, TUBB1, ZNF816, HBQ1, HSPA1B, SELP, STAT1, CYP4F3, HERC5, PACSIN2, GNG11, VWF, OAS3, CISH, XAF1, SLC35A5, CTSA, GRAP2, RBX1, RNASEL, TXNDC9, INKA1, RNF213, IL1R2, PTCRA, MYOF, VPS35, IFNAR1, CEPT1, CPT2, LACTB2, FAR2, TLR4, TSC22D1, TDRD7, ZNF200, UBASH3B, H4C8, RAB10, H3C7, NABP1, ABI3, LFNG, ZFYVE21, ITGA2B, HBM

Column: pone.0034951.s001.xlsx-siglists-unique-SSc_UR
Genes (129): SLC35A5, EPSTI1, TNFRSF8, HVCN1, NOAZFP, PDK4, MYOF, FZD2, SAMD9, PFKFB4, P2RY13, FAR2, MS4A6A, STAT1, DPYD, BRSK1, RNASEL, SH2D3C, MAT2A, FPR2, TNFSF10, GBP1, IDH1, TMT1A, EXOSC3, RXRA, GCA, LFNG, MAFF, NSF, RNF149, CX3CR1, SLC24A4, ARV1, OAS1, MTSS1, RMI1, LARP4, YIPF4, DDIAS, MED20, IFIH1, CISH, ABI3, PCMT1, OSBPL11, LYL1, FRAT2, PHF23, LPAR6, NLRP12, CCR2, GAPT, CYP1B1, MS4A7, TLR7, DCAF7, GIMAP6, HSPA6, NAGK, TLR4, GIMAP5, APAF1, VPS35, METTL13, FCGR1A, PARP9, SLC16A3, SAMD9L, GIMAP8, LPAR1, SCIMP, MNDA, MX2, BTK, SMCO4, TIPE2, CHST15, COA3, DHRS9, DCPH1, DYNLL1, IFIT1, SLC40A1, TLR5, COPB2, IFIT3, FAR1, CXCL10, NABP1, HSPA1A, GIMAP4, GIMAP1, RAB10, YWHAG, TLR8, FKBP5, GBP4, MEGF9, ARFIP1, IFIT2, HCK, NFE2, ANKRD22, MS4A4A, SON, ATP6V1B2, MKKS, MOSPD2, TNFRSF1A, OSCAR, MGAT2, XAF1, PARP14, NLRC4, OAS3, MIS18BP1, OAS2, MSRB1, CEPT1, RAB11FIP1, C3AR1, PARP4, IFNAR1, DCAF12, CHST7, CPSF2, GPBAR1, TMEM60

Column: pone.0034951.s001.xlsx-siglists-unique-IPAH_UR
Genes (220): INKA1, ITGA2B, E2F2, FAM43A, ZNF816, SAMD14, GBP1, BAZ2B, HBA2, PROS1, TPRA1, MS4A7, RAB11FIP1, RGS18, GCA, ABI3, CTTN, PTGS1, ITGB3, RAB10, ST8SIA4, GNG11, TIPE2, TSPAN9, HSPA1B, LY6G6F, IFIT2, NFE2, EPSTI1, MKKS, CEPT1, ZFYVE21, DAB2, C3AR1, HSPA1A, GEMIN6, H3C10, OAS1, TMEM140, SPRYD3, KCNJ2, OAS2, CLEC1B, OSBPL11, TMEM60, IFNAR1, SNCA, SLC16A3, STAT1, ZNF200, AHSP, OSBP2, CMTM2, CHST15, HBG2, CLCN3, ALAS2, PRKAR1A, STRADB, ITGB5, PHF23, TNFRSF17, PVALB, IFIT1, TNFRSF1A, NAGK, COPB2, MOSPD2, RMI1, METTL13, PDZK1IP1, SMOX, GIMAP6, IDH1, DYNLL1, H2AC6, GMPR, ABCC4, RBPMS2, SH3BGRL2, DCAF7, H4C8, PDE5A, PTPRO, SEC14L5, FHL2, ALOX12, IFIH1, CHST7, XK, PDLIM1, GP9, TSC22D1, GP6, TLR7, HBM, HEMGN, MOB3C, VCL, MSRB1, FECH, P2RY13, FPR2, G3BP1, NLRC4, LGALSL, UTP14C, CBR4, DCPH1, USP38, CA1, VPS37A, EXOSC3, NABP1, ZNF2, COA3, MED20, BET1, CCR2, LACTB2, IFIT3, LYL1, PDK4, HBQ1, RNF149, FRAT2, SELP, LARP4, GIMAP7, PTCRA, SAMD9L, LIMS1, PCMT1, DMTN, PARP9, APAF1, YWHAH, ELOVL7, TRIM58, MGAT2, GNG8, CX3CR1, TPM1, ACRBP, DHRS9, LFNG, SCIMP, CMTM5, NRGN, TMEM158, CISH, SAMD9, CTDSPL, ESAM, FAR2, TMOD1, LPAR6, VPS35, HSPA6, CAVIN2, CDC42EP2, GIMAP5, LPAR5, YIPF4, ATP6V1B2, AQP10, GRAP2, NOAZFP, RNF34, TLR8, BPGM, H2BC5, VWF, H2BC21, NAPEPLD, RNF14, DCAF12, RUFY1, HBG1, NLRP12, TNFSF10, SEPTIN5, SYTL4, CXCR2, DAPP1, C19orf33, FAR1, RNF213, RNASEL, CA2, MNDA, GIMAP8, KLHDC8B, IRX3, PF4V1, PPBP, GAPT, UBASH3B, MTSS1, H2BC12, MUC6, H3C7, SLC25A37, NDUFAF3, ABCC3, MPP1, GET1, TUBB1, CRIPT, MAFF, BCL2L1, FAXDC2, SPOCD1, IGF2BP2, AQP9, ELOVL6, HBD, SLC35A5, SMCO4, GIMAP4

Column: pone.0034951.s001.xlsx-siglists-unique-SSc-PAH_DR
Genes (256): YTHDC1, RORA, GABARAPL1, TAMALIN, EAF1, MYADM, DUSP1, TRA2A, NSG1, COQ10B, H3-3B, CLEC2D, CCL3L1, BAG4, UXT, CIRBP, ASB7, TENT4B, ZC3H12A, CEP85L, CCDC59, TMEM107, GNLY, CD8A, MED10, ATF3, ABLIM1, EVL, MATR3, RPS29, FBXO33, PIAS2, NRIP3, INPP4B, NCR3, NAA16, RBM39, ABL1, BCL11A, HBEGF, SMDT1, PDZD8, KRT10, PIK3IP1, DYRK2, PTGER4, PRKCH, ARRDC2, PPP1R2, TSPYL2, AGAP1, EIF4B, CCL3, CXCR4, GADD45B, CD3G, ZNF329, SERTAD2, P2RY10, YRDC, SPRY1, ZFAND2A, JUNB, ARL4C, ZBTB43, SPOCK2, CCNL1, ERN1, CDR2, PTS, FCGBP, EEIG1, MEF2D, NFKBIA, GPR183, TSC22D3, ZNF395, TIPARP, KLF6, CD83, FOS, GRPEL1, BCL11B, SLC2A14, PPP3CC, TAGAP, TNFRSF25, MAF, PASK, CBX4, RNF138, P2RY8, ETNK1, TRIB1, KLHL36, MAFF, PHLDA1, ZNF317, KLF9, SNRK, DDX39A, MOAP1, ELF2, FOSB, CTRL, TRAF6, PMAIP1, RSL24D1, TOB1, OTUD1, RPL3, FXR1, IFNG, JUND, FEM1C, IRS2, FEM1B, ID2, DYNLL2, RPS4X, RHBDD2, PPP1R15A, SBDS, NUFIP2, EXOSC6, SON, TCP11L2, MRPL54, EEF1D, IER3, CCL3L3, BTF3, RPL17, RPL13A, CXCL8, IL1B, SF1, CLK1, RPS23, ELK4, ITPRIP, PRXL2C, DDIT3, CFAP20, WHAMM, RPL22, ZNF256, BEX2, VAMP2, G0S2, PDE4D, DDIT4, ZNF101, PPP1R16B, CSNK1E, BCL2, RGS1, KANSL1, CD96, RIPK2, BHLHE40, DUSP10, MTFP1, IDS, SMAD7, NXT1, SRSF10, DNAJB9, HOPX, RPL4, RUNX3, RNASEH1, KANSL2, ZBTB25, PITPNC1, RBM14, BNIP1, IRF2BP2, SLC2A3, KMT2E, USP36, CD6, KLRB1, EIF3L, NR4A2, TCEA3, PIGA, OSER1, MATK, JUN, TGFBR3, STK17B, FOSL2, ITM2A, DNAJB1, AVPI1, RGCC, MLLT6, OSM, GZMK, ING3, EIF1, UIMC1, IRF2BPL, GSTM2, ID1, SLC38A1, C12orf57, ENC1, RAD23B, TNFAIP3, CSRNP1, IKZF5, NOCT, KLF4, OCIAD2, PDZD4, SYAP1, PIM3, NELL2, RWDD1, MGAT4A, DUSP2, RABGGTB, EEF1B2, YPEL5, PDE4B, ZSWIM4, CD69, BCLAF1, BTG3, MYLIP, CHMP1B, JOSD1, UBE2L3, NR1D2, ARL4A, LY9, SGK1, RPL10A, DDX3X, PFKFB3, MCL1, ZNF394, ZFP36, CD5, KLHL15, TOMM20, TSPYL1, WWP2, HECA, UBE2D2, PGGHG, SDE2, JMY, RSRC2

Column: pone.0034951.s001.xlsx-siglists-unique-SSc_DR
Genes (140): PHLDA1, PRSS23, GPR183, ZFAND2A, NR4A2, TENT5C, ZNF317, MTFP1, EXOSC6, DDIT3, DDIT4, BEX2, JUND, UBE2D2, OSM, DDX39A, PRKCH, FOS, DUSP10, NKG7, FXR1, CIRBP, ELK4, PMAIP1, DYNLL2, PDE4D, IFNG, TAMALIN, TSPYL2, SBDS, CCL3, TMEM107, NUFIP2, RUNX3, MGAT4A, JOSD1, TOB1, TCP11L2, LAIR2, PIK3IP1, G0S2, MOAP1, ZNF101, CCL3L1, CFAP20, SLC2A14, PTS, CD69, MAFF, BCLAF1, RGS1, MATK, GABARAPL1, KLRB1, CCNL1, ID1, MYLIP, TSC22D3, AVPI1, FEM1B, CCDC59, FBXO33, CDR2, JUN, TAGAP, CTSW, CD8A, ENC1, ARL4A, CST7, SLC2A1, RHBDD2, GADD45B, P2RY10, NSG1, RWDD1, ABLIM1, ID2, DUSP2, CCL3L3, PDZD4, TNFAIP3, ITM2A, SON, ARL4C, SMAD7, BHLHE40, TIPARP, FOSB, KLF9, BCL11A, PLCH2, PPP1R15A, PIGA, IDS, UBE2L3, WHAMM, ZNF683, KANSL2, CSRNP1, TSPYL1, IRF2BP2, DNAJB1, GNLY, RORA, GZMK, RBM38, BAG4, HOPX, TUBB2A, JUNB, SLC7A5, PITPNC1, NXT1, KLF6, PTGER4, CXCR4, USP36, DUSP1, ETNK1, EIF1, KCNK12, BTG3, JMY, ZBTB25, ATF3, CLK1, RGCC, OSER1, SDE2, RBM39, FKBP11, CD83, TGFBR3, DNAJB9, YPEL5, GZMH, AGAP1, H3-3B, FGFBP2

Column: pone.0034951.s001.xlsx-siglists-unique-IPAH_DR
Genes (374): PDZD8, DISC1, ABLIM1, DRD3, GADD45B, IRS2, SPOCK2, NGDN, SNIP1, MYLIP, TSN, G0S2, BNIP1, HDIP1, TTC32, ZBTB44, RBM39, NFKBIZ, EEIG1, NXT1, MCL1, DHRS3, PITPNC1, PPP1R15A, RNF138, KANSL2, PATJ, CBLL1, RPS29, BTF3, CCNL1, BRPF1, CCDC59, TMEM107, CSRNP1, RPL22, TOB1, CLEC2D, INPP4B, NR4A2, MRPL54, PTS, SLC2A3, TTC3, ITPR3, RBM33, H3-3B, BCL11B, CXCL8, AVPI1, TIPARP, PAG1, LY9, NECAP1, EEF1D, GABARAPL1, IDS, PIM3, BEX2, SYAP1, CLK1, WHAMM, ZSWIM4, PRKCH, PHC3, EIF1AD, ILF3, EIF2A, TOE1, YRDC, SNRK, JOSD1, SMDT1, DDX39A, NLRP3, HNRNPK, ADPRM, UBE2L3, C9orf72, PIK3IP1, MTX3, RWDD1, CD3G, PTGDS, SLC25A36, CD69, MAF, SERTAD1, ABL1, RNF126, ELF2, ZFAND2A, NFKBIA, PHLDA1, RSL24D1, CDKN1A, OSER1, OTUD1, ATF3, DUSP10, RSRC2, PTGER4, YPEL5, IRF2BPL, MAL, NACC2, MFGE8, IL1B, GPR183, PFKFB3, JUN, TREM1, NSG1, ITPRIP, CIRBP, DUSP2, KRT10, CD3D, RIPK2, DUSP5, KLF6, RPL13A, TNFRSF25, UBE2D3, RAD23B, RNASEH1, ATG14, SPRY1, TSPYL1, TRERF1, BHLHE40, CACNA1I, TRIM44, FBL, CD5, SBDS, BAG3, MED10, KLF11, C3orf38, RPL4, C12orf57, NUFIP2, TAMALIN, KLHL15, GPRIN3, TENT4B, CDCA4, TSC22D3, GADD45G, COIL, CD83, RABGGTB, RNF19A, UBALD2, RORA, GZMK, ARL4A, ZMYM5, PIAS2, LDLR, PNO1, RPL13, MATR3, INSIG1, DYNLL2, UBE2D2, FLT3LG, ERN1, PRXL2C, CLASRP, MTFP1, SLC2A14, EIF1, AEN, RPF1, RBM3, AXIN2, SREK1, BCL2, LEF1, GOLGA8B, WTAP, ADNP2, ELK4, ID1, JUNB, BTG1, NFIL3, RBBP6, TRA2A, DNAJB9, ETNK1, BCL11A, RPL3, ENC1, MYADM, ZNF548, IFNG, SF1, ZBTB43, HOXA5, RHBDD2, USP36, SNRPA1, LRPAP1, ITCH, NOP53, TAGAP, TGFBR3, ARRDC2, PPP1R2, RPSA, DDIT4, CARD11, EZR, KLHL36, VAMP2, RPL10A, PPP1R16B, PRKCQ, CXCR4, PPP1R15B, IER3, CCL3, RGCC, TMEM170A, PLAUR, HBEGF, HNRNPC, EMP1, EVL, WNT7A, CD6, KANSL1, CEP85L, SLC38A1, ICOS, FBXO33, FEM1C, DDIT3, TLE5, FBXO32, HECA, ARL4C, GCOM1, ZNF317, EIF4B, TSPYL2, SMAD7, P2RY10, SGK1, FEM1B, SERTAD2, CD3E, BEX4, FXR1, CCR7, EAF1, PIGA, TNFAIP3, KLF4, CSNK1E, CHMP1B, FOSB, OSM, PDE4B, FOS, EEF1B2, OVGP1, PMM1, FOSL2, OCIAD2, HIF1A, SDE2, PGGHG, JMY, ITM2A, STX11, SOCS3, RPL17, STXBP5, DYRK2, STK17B, MOAP1, TOP1MT, KLRB1, DNAJB1, ZNF256, TRAF6, RPL14, CBX4, DDX3X, GRPEL1, PPP3CC, KLF9, ZNF101, HSPA5, FCGBP, CFAP20, ING3, NELL2, PELI1, ECHDC2, P2RY8, BTG3, TSHZ2, ZNF329, BBX, CTRL, MRPS30, MLLT6, BCLAF1, ID2, PDE4D, CDC42SE2, MRM3, SCO2, ATP6V0E2, NOCT, ASB7, ZNF395, DUSP1, CCL3L1, PIK3R1, PASK, IKZF5, RPS4X, HFE, PRNP, ZC3H12A, ZNF394, PMAIP1, TRIB1, TCP11L2, RCAN3, SON, CDR2, JUND, BCL3, SRSF10, WWP2, TOMM20, NR3C2, MAFF, MGAT4A, COPS2, ZFP36, YTHDC1, COQ10B, SLC71A1, DDX47, TCEA3, NAA16, IER5, MIDN, AKAP8, RUNX3, TP53BP2, KMT2E, RBM14, EXOSC6, MFHAS1, FASTKD5, PPM1B, ZBTB25, RPL21, BAG4, UIMC1, IRF2BP2, BCL2L11, EIF3L, RGS1, MAFB

Column: pone.0034951.s001.xlsx-siglists-unique-Common_elements_in_SSc_-PAH_UR_SSc_UR_and_IPAH_UR
Genes (85): FRAT2, COA3, NLRC4, PARP9, IFIT1, TLR7, YIPF4, GBP1, MOSPD2, DCAF7, LARP4, SLC16A3, RAB10, VPS35, LYL1, HSPA1A, IFNAR1, P2RY13, IFIT2, CX3CR1, CCR2, LPAR6, FPR2, CHST15, NOAZFP, PDK4, SLC35A5, OAS1, RNF149, RMI1, MNDA, MSRB1, EXOSC3, APAF1, GIMAP6, CISH, DYNLL1, GIMAP5, ABI3, NFE2, NABP1, GIMAP8, TNFSF10, NLRP12, MED20, TNFRSF1A, OAS2, IDH1, C3AR1, LFNG, GAPT, STAT1, COPB2, MS4A7, SAMD9, HSPA6, SAMD9L, CEPT1, TMEM60, GCA, DHRS9, EPSTI1, NAGK, IFIT3, DCAF12, MKKS, RNASEL, CHST7, ATP6V1B2, TLR8, IFIH1, PHF23, RAB11FIP1, MTSS1, FAR2, OSBPL11, METTL13, SCIMP, PCMT1, DCPH1, SMCO4, MAFF, GIMAP4, TIPE2, MGAT2

Column: pone.0034951.s001.xlsx-siglists-unique-Common_elements_in_SSc_-PAH_UR_and_SSc_UR
Genes (27): FKBP5, SLC40A1, MS4A4A, XAF1, MAT2A, ARFIP1, PARP14, HCK, MYOF, TMT1A, OAS3, CXCL10, YWHAG, GIMAP1, CYP1B1, CPSF2, MIS18BP1, SON, GBP4, GPBAR1, PARP4, SH2D3C, MX2, PFKFB4, FCGR1A, TLR4, ARV1

Column: pone.0034951.s001.xlsx-siglists-unique-Common_elements_in_SSc_-PAH_UR_and_IPAH_UR
Genes (110): DMTN, H2AC6, DAPP1, ELOVL7, SPOCD1, H2BC5, UBASH3B, NRGN, ZNF200, LGALSL, PTPRO, RUFY1, CTDSPL, TSC22D1, AQP9, NDUFAF3, GNG11, AQP10, LACTB2, CAVIN2, CRIPT, BET1, BAZ2B, SLC25A37, SNCA, TPRA1, FAM43A, RNF213, GMPR, LIMS1, HEMGN, VWF, SEPTIN5, ZFYVE21, YWHAH, PDE5A, RNF34, STRADB, MUC6, ALAS2, CA1, TPM1, HBG1, CXCR2, TMOD1, RGS18, SMOX, HBQ1, ITGA2B, TUBB1, FAXDC2, RNF14, CBR4, PF4V1, ST8SIA4, LPAR5, DAB2, C19orf33, GEMIN6, ACRBP, TMEM140, INKA1, ABCC3, PTCRA, TRIM58, PDLIM1, CLEC1B, GIMAP7, H2BC12, E2F2, HBA2, PROS1, CTTN, GP9, CA2, MOB3C, AHSP, H3C10, ITGB3, TMEM158, SH3BGRL2, HSPA1B, PPBP, CLCN3, CMTM5, ZNF816, KCNJ2, G3BP1, SPRYD3, HBG2, PDZK1IP1, OSBP2, SELP, PTGS1, GRAP2, HBD, MPP1, BCL2L1, UTP14C, H4C8, HBM, H3C7, USP38, ITGB5, TSPAN9, CDC42EP2, FHL2, VCL, H2BC21, VPS37A

Column: pone.0034951.s001.xlsx-siglists-unique-Common_elements_in_SSc_-PAH_DR_and_IPAH_DR
Genes (124): DDX3X, RPL10A, PDE4B, SRSF10, RSL24D1, PRXL2C, IRF2BPL, ZBTB43, PPP3CC, RAD23B, EAF1, FEM1C, STK17B, TNFRSF25, NOCT, BTF3, EIF4B, CXCL8, TRIB1, TCEA3, RIPK2, ITPRIP, PFKFB3, MLLT6, SYAP1, MYADM, ABL1, SGK1, PGGHG, PIAS2, SERTAD2, NAA16, EEIG1, CBX4, VAMP2, CD5, IRS2, RPL22, ZC3H12A, HECA, KLF4, CLEC2D, EVL, ZNF256, MCL1, RPS4X, SMDT1, RPL13A, IL1B, SPOCK2, ZNF395, TRAF6, BCL2, EEF1D, PASK, DYRK2, ARRDC2, RSRC2, RPL4, KLHL36, RBM14, SNRK, ASB7, PIM3, CD3G, RABGGTB, ING3, FOSL2, NFKBIA, ELF2, OTUD1, KRT10, FCGBP, CEP85L, MATR3, TOMM20, PPP1R2, ZSWIM4, HBEGF, NELL2, MRPL54, IER3, WWP2, COQ10B, YRDC, RPL3, RPS29, KMT2E, P2RY8, YTHDC1, ZNF329, CD6, RNF138, BCL11B, RNASEH1, TRA2A, SLC38A1, RPL17, SF1, PDZD8, SLC2A3, MED10, MAF, OCIAD2, PPP1R16B, IKZF5, UIMC1, EIF3L, CSNK1E, C12orf57, CHMP1B, GRPEL1, CTRL, TENT4B, ERN1, LY9, KLHL15, EEF1B2, KANSL1, SPRY1, ZFP36, INPP4B, BNIP1, ZNF394

Column: pone.0034951.s001.xlsx-siglists-unique-Common_elements_in_SSc_-PAH_DR_SSc_DR_and_IPAH_DR
Genes (117): GABARAPL1, PIGA, DYNLL2, SMAD7, JOSD1, IDS, PDE4D, ATF3, GZMK, ELK4, TCP11L2, UBE2L3, DDIT4, USP36, RHBDD2, BAG4, CCNL1, CDR2, DUSP2, TAMALIN, TNFAIP3, CD83, IRF2BP2, TGFBR3, PMAIP1, TSPYL2, ENC1, CCDC59, TSPYL1, CSRNP1, BHLHE40, FOSB, BCLAF1, ZNF101, ARL4A, CXCR4, RUNX3, NR4A2, RORA, EXOSC6, PRKCH, H3-3B, YPEL5, OSER1, NUFIP2, EIF1, ID1, RGS1, WHAMM, JUND, DNAJB1, JUNB, FEM1B, FOS, KLF9, KLF6, KANSL2, BTG3, PPP1R15A, TAGAP, OSM, SBDS, IFNG, ZBTB25, FXR1, RBM39, BCL11A, MAFF, ZFAND2A, PTGER4, MOAP1, CLK1, FBXO33, RGCC, ARL4C, KLRB1, GPR183, SDE2, DDX39A, MTFP1, P2RY10, DNAJB9, CD69, G0S2, MGAT4A, BEX2, TOB1, ABLIM1, ZNF317, TMEM107, CFAP20, JMY, ETNK1, JUN, TIPARP, GADD45B, DDIT3, PITPNC1, PIK3IP1, NXT1, CIRBP, CCL3, MYLIP, SLC2A14, ID2, DUSP10, AVPI1, TSC22D3, RWDD1, DUSP1, NSG1, PHLDA1, ITM2A, PTS, UBE2D2, CCL3L1, SON

Column: pone.0034951.s001.xlsx-UR_functional_enrichment-Common_elements_in_SSc_-PAH_UR_and_SSc_UR
Genes (136): PTGS1, YWHAG, H2BC5, NRGN, INKA1, CA2, TSC22D1, PARP4, ACRBP, GBP4, PFKFB4, FHL2, MAT2A, OSBP2, TMOD1, H3C7, DMTN, PTCRA, CMTM5, TPM1, LPAR5, ITGB3, BCL2L1, ARFIP1, NDUFAF3, ARV1, RGS18, ST8SIA4, KCNJ2, DAPP1, CYP1B1, FAM43A, SNCA, GPBAR1, CAVIN2, CRIPT, GP9, H4C8, HBG1, CBR4, AQP10, CLCN3, PROS1, PTPRO, SH3BGRL2, RNF34, ABCC3, TMT1A, H2AC6, PF4V1, SPOCD1, YWHAH, HBQ1, DAB2, HBA2, CDC42EP2, HEMGN, PDE5A, RUFY1, XAF1, TRIM58, ITGA2B, PDLIM1, RNF213, GIMAP7, LIMS1, E2F2, GMPR, UTP14C, ALAS2, CXCR2, TMEM158, CLEC1B, GNG11, RNF14, MOB3C, TLR4, USP38, AQP9, BAZ2B, FCGR1A, PDZK1IP1, ZNF200, HSPA1B, TPRA1, FAXDC2, GEMIN6, CPSF2, C19orf33, LACTB2, MS4A4A, H2BC12, VPS37A, SON, VWF, SPRYD3, CA1, MUC6, OAS3, UBASH3B, SLC25A37, HBM, AHSP, VCL, CTTN, ZFYVE21, SLC40A1, BET1, MYOF, SH2D3C, G3BP1, GIMAP1, ELOVL7, SMOX, ITGB5, HBD, PARP14, HCK, CTDSPL, HBG2, MPP1, H3C10, MX2, MIS18BP1, TSPAN9, ZNF816, SELP, TUBB1, H2BC21, TMEM140, STRADB, GRAP2, CXCL10, FKBP5, PPBP, LGALSL

Column: pone.0034951.s001.xlsx-UR_functional_enrichment-Unnamed_2
Genes (21): PF4V1, ITGA2B, RUFY1, H2BC12, H2AC6, PDLIM1, TPM1, PTGS1, H2BC21, VCL, ITGB3, TSC22D1, MPP1, GNG11, ITGB5, DAPP1, NRGN, CTTN, PPBP, TMEM140, SNCA

Column: pone.0034951.s001.xlsx-DR_functional_enrichment-Common_elements_in_SSc_-PAH_DR_SSc_DR_and_IPAH_DR
Genes (241): BEX2, ITM2A, MATR3, CD69, ZC3H12A, RNF138, MAF, CTRL, TCP11L2, RPL3, ABLIM1, DUSP10, GZMK, PRKCH, COQ10B, PIK3IP1, ELK4, TCEA3, EIF1, IL1B, GRPEL1, PDZD8, BAG4, ZNF101, SBDS, EVL, PHLDA1, BCL11B, TSPYL1, ZSWIM4, TNFRSF25, GPR183, USP36, CCDC59, CFAP20, SPRY1, KLHL15, NAA16, ZBTB25, TENT4B, PPP1R15A, SPOCK2, CSNK1E, YTHDC1, EEF1B2, KLF9, SLC38A1, NXT1, MRPL54, RIPK2, PTS, UIMC1, ZNF329, JUNB, BCL11A, ING3, DDX3X, MOAP1, TSPYL2, CD83, RPS4X, DDIT3, SYAP1, DYRK2, H3-3B, PPP1R16B, TRIB1, LY9, FOS, CD3G, HECA, KANSL1, OSER1, IER3, DDX39A, BHLHE40, SLC2A3, PPP3CC, DDIT4, EAF1, ZNF395, IRS2, ZNF394, RBM14, PIGA, KLF6, MYLIP, CLEC2D, SLC2A14, SDE2, OCIAD2, BNIP1, PITPNC1, ATF3, RPL17, INPP4B, EEF1D, NFKBIA, RORA, RSRC2, PFKFB3, ZNF317, CD5, CCNL1, EIF4B, ERN1, RSL24D1, WHAMM, RAD23B, CSRNP1, PASK, ZFAND2A, RHBDD2, DYNLL2, KRT10, EIF3L, FCGBP, JUN, YRDC, ELF2, SGK1, G0S2, MCL1, UBE2L3, IKZF5, SON, SRSF10, P2RY10, RPS29, FOSB, PIM3, PGGHG, PDE4B, PPP1R2, RGCC, CIRBP, SMAD7, FEM1C, NOCT, JOSD1, TAGAP, NSG1, GABARAPL1, CDR2, CXCR4, RABGGTB, BCLAF1, BTG3, PIAS2, MGAT4A, CXCL8, MTFP1, DNAJB9, BTF3, RWDD1, P2RY8, RUNX3, SMDT1, TIPARP, TGFBR3, TRAF6, ZBTB43, JUND, CEP85L, ETNK1, ZFP36, FXR1, CD6, TOMM20, MYADM, AVPI1, ENC1, RPL13A, RBM39, CLK1, ID2, ASB7, DUSP1, GADD45B, PDE4D, ID1, FEM1B, DNAJB1, NR4A2, SF1, OTUD1, PMAIP1, EXOSC6, CHMP1B, TMEM107, SNRK, SERTAD2, TRA2A, IRF2BPL, RPL22, JMY, KMT2E, TOB1, RPL4, VAMP2, NUFIP2, PRXL2C, IDS, MLLT6, UBE2D2, EEIG1, ARL4A, ITPRIP, ZNF256, PTGER4, CBX4, KLF4, TAMALIN, OSM, STK17B, RNASEH1, NELL2, IFNG, ABL1, WWP2, ARL4C, TNFAIP3, FOSL2, KLHL36, KANSL2, TSC22D3, BCL2, CCL3, DUSP2, IRF2BP2, MED10, RPL10A, HBEGF, MAFF, KLRB1, FBXO33, C12orf57, ARRDC2, YPEL5, CCL3L1, RGS1

Column: pone.0034951.s002.xlsx-EDS_70-SYMBOL_of_PAH_repeat_05-03-10_median_normalized_log2_sigtests_EDS_11-30-10; pone.0034951.s002.xlsx-EDS_70-Symbol; pone.0034951.s002.xlsx-original_and_final_EDS_unique-Symbol
Caption: two distinct groups have a Pearson correlation r = 0.6 across all subjects (see **Table S2**)  EDS and Platelet specific genes. (XLSX)  Click here for additional data file
Genes (123): GYPC, FCGR3A, GYPE, GPR146, CRLF2, RHCE, PIP4K2A, SACK1F, KEL, BCR, SLC6A8, RNF213, UBXN6, SPRYD3, NPRL3, MROH8, EPB42, SRRD, ROPN1B, SNCA, GYPB, SLC14A1, FAXDC2, TMCC2, ODAD4, HBD, SELENBP1, KLF1, CDC34, SOX12, XK, DMTN, ADIPOR1, ADRA2C, TPRA1, MXI1, MAP2K3, SOX7, ACTRT1, TMOD1, EPB41, FKBP8, SLC25A37, GATA1, DPYSL5, BCL2L1, HEMGN, HK1, RTF1, GMPR, RAP1GAP, HBM, KRT1, SESN3, GSPT1, SIAH2, TGM2, G6PC1, ARTN, HBE1, NR1D1, MYL4, PTPN6, TENT5C, OSBP2, BBOF1, RFESD, PHOSPHO1, MIMS2, BPGM, STRADB, HMBS, TBC1D10B, PLEK2, PHLDB1, SLC4A1, IGFBP1, HBG1, JAK3, STK33, MUC6, SPICE1, YBX3, AHSP, SEMA6B, GLRX5, DPM2, DCAF12, RUNDC3A, MPP1, NOL10, IGF2BP2, SLC25A39, ARHGEF12, TRPA1, SLC6A9, CAMK2A, R3HDM4, FECH, ALAS2, TNS1, CA1, TRIM58, CMBL, TSPAN5, HBQ1, CTNNAL1, PRR14L, IFIT1B, TRIM10, RAB3IL1, FBXO7, HBG2, HPN, E2F2, MKRN1, C9orf40, HMGXB4, NFIX, GUK1, HAGH, UBB, OR2W3

Column: pone.0034951.s002.xlsx-original_and_final_EDS_unique-original_cluster_genes
Caption: two distinct groups have a Pearson correlation r = 0.6 across all subjects (see **Table S2**)  EDS and Platelet specific genes. (XLSX)  Click here for additional data file
Genes (39): HBD, TPRA1, ALAS2, SNCA, SELENBP1, HBM, RNF213, BPGM, SLC25A39, GYPC, IGFBP1, HBQ1, HBG1, GLRX5, MUC6, DCAF12, SLC4A1, EPB42, CA1, GMPR, HBG2, HBE1, DPYSL5, GYPE, TRIM58, TENT5C, STRADB, BCL2L1, OSBP2, KRT1, SPRYD3, TMOD1, SLC25A37, IFIT1B, ADIPOR1, RAP1GAP, AHSP, YBX3, HMGXB4

Column: pone.0034951.s002.xlsx-original_and_final_Pl_unique-Symbol
Caption: two distinct groups have a Pearson correlation r = 0.6 across all subjects (see **Table S2**)  EDS and Platelet specific genes. (XLSX)  Click here for additional data file
Genes (349): AGBL5, ELOVL7, SMIM3, TRIM58, XK, EIF2AK1, NT5C3A, CLCN3, GADD45A, GAST, LY6G6F, F2RL3, ZMYND12, TCEAL9, ZNF185, SLC8A3, GP1BA, CXCL5, MSRB3, LAMTOR1, TOM1L2, PTCRA, RAB4A, CD9, PDZK1IP1, BTBD16, CMTM1, PDE5A, ATP9A, OXTR, TREML1, SPX, GUCY1A1, MGLL, H2BC9, ZFYVE21, CABP5, ITGA2B, EGF, PTPN12, ETFA, RTN2, GFI1B, FHL1, PF4V1, ZNF385D, ASAP2, CRH, RBPMS2, JAM3, DNAJB6, H3C14, TPM1, ACOT7, SLC40A1, PCSK6, SLC35D3, PPP1R14A, PDLIM7, SLC24A3, KLHDC8B, ENDOD1, CYB5R3, BET1, ACVR1, ESAM, LEPR, CYB5R1, ADIPOR1, TMEM140, H3C10, P2RY12, BCL2L1, SWI5, C1orf198, RAB32, DMTN, GLA, H2BC21, TMEM185A, WDR1, SLA2, SNAP23, ODC1, INF2, MAST4, MYL9, ST7, MLH3, SELP, VWF, PBX1, NFIB, SPOCD1, ST3GAL3, SAMD14, LPAR5, F2R, BEGAIN, HBQ1, GP6, CCDC92, DCLRE1A, GET1, FRMD3, CRAT, ALOX12, TST, GRB14, TAX1BP3, BBLN, TANGO2, TTC33, TPM4, IGF2BP2, TUBA3D, LIMS1, DYNLL1, TRAPPC1, PRKAR2B, GNAZ, SMOX, APP, EHD3, PACSIN2, TAGLN2, CCDC9B, RDH11, H2AC7, TBXA2R, MSANTD3, H2AC20, PDGFC, NT5M, RBX1, KIF2A, IGF2BP3, GP9, AFAP1, STOM, TSC22D3, SUCNR1, PROSER2, MPP1, CEL, BMP6, ACTN1, ANKRD9, PARVB, ARG2, CTDSPL, NFE2, H4C5, H2BC5, YIPF6, VCL, MPL, ABLIM3, SCGB1C1, SERF2, GABARAPL2, CDK5RAP2, TAL1, GCOM1, H2AC11, ATL1, LYPLAL1, RAB27B, RAB3B, PRDX6, MCUR1, CALD1, SNN, EFHC2, TSPAN33, H3-3A, LGALSL, CLEC1B, SLC6A4, TUBB1, FAH, TNFSF4, TUBA8, ARHGEF12, LSMEM1, RPA1, FNBP1L, SLC39A3, CD226, BEND2, MAX, HGD, H2AC18, CAVIN2, ARL15, ILK, PLA2G12A, CETP, INKA1, EPOR, PRUNE1, ITGB5, PTPRF, ARHGAP21, TGFB1I1, CA13, LAPTM4B, KLF15, GUCY1B1, CTNNAL1, CA2, SYMPK, H2AC17, H2AC8, CTTN, RHOBTB1, NAP1L1, TMEM40, PPBP, CNST, RAB37, TMEM45A, SPARC, OSBP2, ACSBG1, MPIG6B, BEX1, HMG20B, TNNC2, MFAP3L, MMD, CLIC4, GNG8, MEIS1, PEAR1, CLIP2, RGS18, MYLK, ADORA2B, H1-2, PLOD2, SYTL4, UBL4A, XPNPEP1, IRX3, PGRMC1, HEXIM2, FERMT3, CMTM5, C19orf33, IFRD1, LEFTY1, GNB5, TFPI, CLEC1A, CAPN11, TLN1, RABGAP1L, HEMGN, FAXDC2, DBN1, ARMCX6, RHBDD1, H3C4, METTL22, RGS10, TMEM91, ITGB3, RUFY1, GRAP2, ANO6, CTSA, YWHAH, WBP2, CDC14B, GNG11, F13A1, MMRN1, CLDN5, H4C8, ARMCX3, GMPR, PDLIM1, PTK2, NEXN, TSC22D1, RNF11, OR4D1, H2BC12, ABCC4, AFAP1L2, VCF2, YIF1B, PRTFDC1, PCGF5, MTURN, RYBP, NCOA4, DAB2, BEX3, WASF3, PROS1, EPDR1, DAPP1, HOMER2, ACRBP, DENND2C, TPST2, AGPAT1, GAS2L1, RAB11A, TUBA4A, SH3BGRL2, LEPROT, MYL6, PYCR2, LY6G5C, PTGS1, MFSD1, TSPAN9, SNCA, LYL1, DYNLRB1, CENPV, H3C7, NDUFAF3, ARHGAP18, DNM3, ABCC3, DIPK1B, HOXB6, SEC14L5, GPX1, PLAAT1, NRGN, CFAP161, MGAT4B, ZCCHC17, PIP4P2, TMEM158, GATA1, AQP10, FHL2, PDGFA, H2AC6, ENKUR, LGALS12, PVALB, H4C14

Column: pone.0034951.s002.xlsx-original_and_final_Pl_unique-original_cluster_genes
Caption: two distinct groups have a Pearson correlation r = 0.6 across all subjects (see **Table S2**)  EDS and Platelet specific genes. (XLSX)  Click here for additional data file
Genes (52): CTTN, SH3BGRL2, AQP10, PPBP, SMOX, PROS1, CAVIN2, PDE5A, RGS18, BEX3, CABP5, GP9, NRGN, CTDSPL, PTCRA, TMEM140, TUBB1, MMD, NT5C3A, TREML1, PTGS1, ACRBP, CA2, MTURN, TSC22D1, GNG11, CXCL5, VWF, CMTM5, H3C10, H2AC6, FAXDC2, PGRMC1, TPM1, MPL, H3C7, ITGA2B, H2BC21, PF4V1, PARVB, H2BC12, CLEC1B, MYL9, ALOX12, ITGB3, SAMD14, LIMS1, F13A1, ITGB5, PDLIM1, TMEM158, TSPAN9

Column: pone.0034951.s002.xlsx-EDS_and_Pl_comparison-Control_PAH-105
Caption: two distinct groups have a Pearson correlation r = 0.6 across all subjects (see **Table S2**)  EDS and Platelet specific genes. (XLSX)  Click here for additional data file
Genes (17): GATA1, XK, HEMGN, BCL2L1, FAXDC2, GMPR, HBQ1, IGF2BP2, MPP1, TRIM58, ARHGEF12, CA2, CTNNAL1, ADIPOR1, SNCA, OSBP2, DMTN
